Source: Rummagene, which extracts columns of genes from supplementary tables. Genes are given as human symbols even where the study used another organism, and not in the table's order.

Genes (115): ATP5MK, CIAO2A, ATP5F1E, COX7A2, RPL32, SERF1B, BLOC1S2, NDUFA2, ANAPC13, COA1, HIKESHI, ABITRAM, RPL23A, MKKS, GTF2A2, SUPT4H1, POLR2K, LSM3, CHCHD1, RPS27L, KCNS3, SMIM20, ZCRB1, LSM5, SEC61G, TMA7, ANAPC5, CMC1, DPH3, UBE2Q2, RPL39L, RBIS, UQCR11, UQCRHL, WDR72, COX7B, NDUFS5, POMP, UQCRH, SDCCAG8, AIDA, TXNDC17, TXN, PLAAT5, MFF, RPL21, RBX1, SLIRP, BOLA3, EI24, TOMM7, RPL39, UQCR10, GNPAT, WWP1, RPL41, HMGN3, SAT1, MYCBP, RPL26, PIP4K2A, COXFA4, ERI2, AP3S1, TIMM8B, LZIC, STRADB, NAA38, NLRP7, PAPOLA, RNF181, SEC11C, SUMO2, ZDHHC4, GTF3C6, ATP5MJ, HSBP1, RPL7, MICOS10, RPS7, GPR160, PPP1CC, TOMM5, DPY30, HIGD1A, RPL22L1, ZCCHC17, EIF4E3, SNRPG, DNAJC19, NR1D2, TMSB4X, ISCU, C12orf75, DYM, AMZ2, METTL5, DCAF6, NTAN1, TOMM6, IER3IP1, OST4, MCUB, DBI, NDUFA1, TMEM126A, UQCRB, HINT1, HMGN5, DYNLL1, WBP1, COX7C, UQCRQ, TMEM258, TBCA
Column: supp_30.17.1991_Supplemental_Table_S1.xlsx-Sheet1-ID
Caption: Supplemental Material

Paper: PMC5066241
